Paper: PMC9396014
Gene lists read by software from the paper's tables and supplementary files (Rummagene). Names were converted to human gene symbols, whatever the organism studied; row order is not kept.

Column: ijsc-15-3-258.nxml--Gene
Caption: using the 2−ΔΔCt method. Primer sequences and the size of amplicons are listed in **Table 2**  Primer sequences and the size of ampliconsTUBB3ReverseNEFHSLC17A7SLC17A6MAP2GAPDH
Genes (6): SLC17A6, TUBB3, SLC17A7, MAP2, NEFH, GAPDH
